Paper: PMC9130545
Gene lists read by software from the paper's tables and supplementary files (Rummagene). Names were converted to human gene symbols, whatever the organism studied; row order is not kept.

Column: main.nxml--Concentration_range
Caption: (C3G), cyanidin 3-O-arabinoside (C3A), peonidin 3-O-glucoside (P3G), malvidin 3-O-glucoside (M3G), and petunidin 3-O-glucoside (Pe3G). **Table 1**  Concentrations of the standards using in the calibration curve for the determination of anthocyanin of C. nitidaC3GaC1C2C3C4C5C6C7
Genes (6): C3 C4A C5 C6 C7 C2
